Gene lists read by software from the paper's tables and supplementary files (Rummagene). Names were converted to human gene symbols, whatever the organism studied; row order is not kept.

Genes (20): ACLY, AURKA, BIRC5, BUB1, CCNA2, CCNB1, CCNB2, CDC20, CDK1, CDKN3, EZH2, HMMR, KIF11, MAD2L1, NCAPG, NDC80, PTTG1, RACGAP1, TOP2A, TTK
Column: or-42-03-0937.nxml--A_Female
Caption: CCNB1, CDKN3, BIRC5, AURKA, CCNB2, MAD2L1, HMMR, TTK, EZH2, CDC20, PTTG1, RACGAP1 and NCAPG (**Table I**)  Top hub genes in the protein-protein interaction network with regard to their node degree between female and maleGene nameTOP2ACDK1GAPDH1CCNB1ACLYCCNB2BIRC5NDC80CCNA2CDC20CDKN3MAD2L1BUB1AURKAKIF11B, MaleHMMRTTKEZH2PTTG1RACGAP1NCAPG

Paper: PMC6667920
